Paper: PMC8079770
Gene lists read by software from the paper's tables and supplementary files (Rummagene). Names were converted to human gene symbols, whatever the organism studied; row order is not kept.

Column: DataSheet_1.docx-3-MICA
Caption: from ATCC (American Type Culture Collection). Previously described genetic alterations are given in ( **Table S1**)  Click here for additional data file
Genes (7): GAPDH, MICA, MICB, RAET1E, ULBP1, ULBP2, ULBP3
